Gene lists read by software from the paper's tables and supplementary files (Rummagene). Names were converted to human gene symbols, whatever the organism studied; row order is not kept.

Genes (62): AKT3 ANXA1 ARG2 B2M BCL2 C7 CASP8 CCL17 CCL21 CCL5 CCL8 CD209 CD3D CD3G CD55 CD58 CD79A CDK1 CDKN2A CFB CFD CLU CREB5 CXCL16 DUSP1 FCER2 FGFR1 ICAM4 IFI35 IL13RA2 IL16 IL17B IL33R IRF4 ISG15 ISG20 ITGA5 LGALS1 LY96 MCAM MKI67 MMP1 MMP9 MS4A1 MUC1 NCAM1 NCOR2 NINJ2 OAS2 OAS3 PCNA POU2AF1 PTGS2 RAD51 SLC16A3 SPP1 TAP1 THY1 TNFSF12 VEGFA VIM ZEB1
Column: VCO-23-205-s009.xlsx-Table_S4-Gene_Name

Genes (353): ABCB1 ABL1 ACVR1 ADA ADORA2A AICDA ALCAM ANKRD22 AR ATF2 ATG16L1 ATM ATRX AXL B2M BCL2L1 BCR BIRC5 BLK BLNK BMI1 BRCA2 BST1 BST2 BTK C1QA C2 C3 C6 C8G CARD11 CASP3 CCL13 CCL14 CCL19 CCL2 CCL22 CCL24 CCL3 CCL8 CCND1 CCND2 CCR1 CCR3 CCR4 CCR6 CCR7 CD1D CD1E CD22 CD276 CD37 CD38 CD3G CD4 CD40 CD47 CD48 CD53 CD55 CD58 CD59 CD6 CD63 CD68 CD70 CD83 CD8A CD9 CD99 CDH1 CDK1 CDK4 CDKN1A CDKN2A CDKN2C CEACAM1 CEBPA CEBPB CFP CH25H CIITA CISH CKLF CLDN1 CLEC5A CLEC7A COL1A1 COL3A1 CR1L CR2 CSF1 CSF1R CSF2 CSF3R CTLA4 CTSG CX3CL1 CX3CR1 CXCL12 CXCL13 CXCL16 CXCL8 CXCR4 CXCR5 CXCR6 CYBB CYFIP2 CYLD DDR1 DEFB1 DMBT1 DNMT3A DOCK2 DOK1 DUSP1 EGFR ENTPD1 EPCAM ERBB2 ERBB3 ESR1 ETS1 FAS FAT1 FBXW11 FCER1G FCGR1A FCRL2 FGFR1 FGFR3 FN1 FPR2 FYN GATA3 GFAP GH1 GPI HBEGF HCK HMGB1 HMGCR HNF1A HRAS HSD11B1 ICAM1 ICAM3 IDH1 IDH2 IDO1 IFIT2 IFNA7 IFNGR1 IGF1R IKBKB IL10RA IL11RA IL12A IL12RB1 IL13 IL13RA1 IL15 IL15RA IL17A IL17RA IL17RB IL18 IL18R1 IL18RAP IL1A IL1R2 IL1RAP IL1RN IL21 IL21R IL23A IL24 IL26 IL27 IL2RG IL32 IL33R IL5 IL6 IL6R IL6ST IL7R ILF3 IRAK2 IRF1 ISG15 ISG20 ITGA2 ITGA2B ITGA4 ITGA6 ITGAE ITGAL ITGAV ITGAX ITGB1 ITGB2 ITGB3 ITK JAK1 JAM3 JAML KDM5C KDR KLRB1 KLRD1 KLRG1 KMT2A KRT18 KRT7 KRT8 LAG3 LAIR1 LCK LCN2 LCP1 LFNG LTB LY9 LYN MAF MAP2K1 MAP2K2 MAP4K2 MAPK1 MAPK11 MAPK8 MAPKAPK2 MAVS MCAM MDM4 MET MIF MKI67 MMP1 MRC1 MS4A2 MST1R MTOR MUC1 MYC MYD88 NCR1 NCR3 NFATC4 NFKB2 NFKBIA NINJ2 NKG7 NLRP3 NOD1 NOD2 NOS2 NRAS OLIG2 PALB2 PCNA PDCD1 PDGFRA PECAM1 PIK3C2B PIK3CD PIK3CG PLAU PLAUR PLCG1 POLR1G POU2F2 PPARG PPARGC1A PPBP PRDM1 PRKCE PTK2 PTPRC PVR RAD51 REL RET RORA RPS6 S100A10 S100A12 S100A8 S100A9 S100B SAA1 SELL SELPLG SERPINB2 SH2D1A SHMT2 SIGIRR SLAMF6 SLAMF7 SLC11A1 SMAD2 SMAD3 SMARCA4 SPP1 SRC ST6GAL1 STAT4 SYK TBX21 TCF7 TERT TFEB TGFB1 TGFB2 THY1 TIGIT TIRAP TLR1 TLR10 TLR2 TLR8 TLR9 TNF TNFAIP3 TNFRSF11A TNFRSF11B TNFRSF13B TNFRSF13C TNFRSF18 TNFRSF1B TNFSF11 TNFSF13 TNFSF14 TNFSF15 TNFSF8 TNKS TNKS2 TP53 TP63 TRAF1 TRAF3 TRAT1 TREM1 TRIB1 TSC2 TUBB3 TYK2 TYMS TYROBP VIM VSIR ZEB1
Column: VCO-23-205-s003.xlsx-Table_S5-Gene_Name

Genes (44): ADORA2A ATF1 ATG5 ATG7 BCL10 CCND2 CD63 CD9 CFI CHUK CNP CSF1 FLT3 GSK3A HMGB1 HMGCR IDO1 IGF2R IL13RA2 IL23A IL32 IRAK2 IRF1 ITGA2 ITGB3 KDM5C MAP3K7 MTOR NFATC3 NFKB2 NUP62 PNMA1 PPARG PVR RB1 RPS6 S100A10 SRC TFE3 TGFB2 TIRAP TLR3 TP53 TRAF1
Column: VCO-23-205-s007.xlsx-Sheet1-Unnamed_0

Genes (34): AXL CCL23 CCR1 CD37 CD3E CD4 CD48 CD53 CFD CLEC7A CR1L CSF3R CTSS CXCR2 DOCK2 FCER1G FCGR1A ICAM3 IFIT2 IL18 IL7R ISG20 ITGAL ITGAM JAML LCP1 PTPRC S100A12 SELL SLC11A1 SYK TLR4 TYROBP VSIR
Column: VCO-23-205-s002.xlsx-Sheet1-Unnamed_0

Paper: PMC12082802
